Source: Rummagene, which extracts columns of genes from supplementary tables. Genes are given as human symbols even where the study used another organism, and not in the table's order.

Genes (12): CYP17A1, CYP19A1, CYP21A2, CYP24A1, CYP26A1, CYP27A1, CYP46A1, CYP51A1, CYP7A1, PPIF, PTGIS, TBXAS1
Column: 12862_2019_Article_1366.nxml--Gene_family
Caption: The cytochrome P450 superfamily consists of 57 genes in humans, which are classified into **1**  Cytochrome P450 families with the number of genes and their main functionCYP1CYP2CYP3CYP4CYP5CYP7CYP8CYP11CYP17CYP19CYP20CYP21CYP24CYP26CYP27CYP39CYP46CYP51

Paper: PMC6357387
